Paper: PMC12048468
Gene lists read by software from the paper's tables and supplementary files (Rummagene). Names were converted to human gene symbols, whatever the organism studied; row order is not kept.

Column: 726_2025_3448_MOESM2_ESM.xlsx-S1-Unnamed_2
Genes (11): C12orf57 C2 C3 C4A C5 C6 C7 C9 ID1 SLC10A4 SLC10A7
